Gene lists read by software from the paper's tables and supplementary files (Rummagene). Names were converted to human gene symbols, whatever the organism studied; row order is not kept.

Genes (7): STOML3, HERC6, CXXC5, RNF139, KCNJ1, SLC16A7, API5
Column: 41525_2020_Article_118.nxml--Gene
Caption: regression models (Fig. 2a). At a Bonferroni corrected genome-wide significance threshold of p = 3.**1**  DNA methylation sites significantly associated with ALS at p < 3.1 × 10−7 from MOA and MOMENT in the Australian cohortHERC6STOML3RPL18AP8;MTRNR2L12MYNN;RP11−816J6.3SLC16A7RP11-383J24.2RNF139AC019084.7CXXC5—KCNJ1API5

Paper: PMC7046630
